Paper: PMC12669972
Gene lists read by software from the paper's tables and supplementary files (Rummagene). Names were converted to human gene symbols, whatever the organism studied; row order is not kept.

Column: joces-138-264430-TableS1.xlsx-Gene_list-Supplementary_table_1_Candidates_of_FANCD2-interacting_proteins
Genes (133): ALDH3A2, APOL2, ARF4, ASAP2, ATP2A2, AUP1, AXL, C1orf116, CACNA1C, CALU, CAPZA1, CATSPER3, CCDC57, CELSR2, CLTA, CLTC, CNP, COL1A1, COLGALT1, COXFA4, CUL5, CWH43, DDB1, DDX54, DNAAF5, DNAJB2, DNAJC10, DPM1, DRC5, EI24, EIF4G1, ELAVL1, EMD, EPPK1, ESYT2, EXOC2, F13B, FADS2, FAM216A, FAM76A, FANCD2, FHL2, FLNB, GNB2, GOLGA4, GRB2, HACD3, HAX1, HDAC3, HK1, HLA-A, HLA-B, HSP90AA1, HSPA1A, HSPA5, HSPA6, HSPA9, IGF2R, ITPKC, KAT8, KCNC2, LMF2, LMNB1, LRPAP1, MAGEA1, MAGEC1, MAP1B, MED1, METTL3, MLF2, MMP14, MUC4, NES, NME1, NTRK2, ORMDL1, P4HA1, PARD3, PCBP1, PLEC, POLR2C, PRKDC, PSMA3, PTPRZ1, PYCR3, QPCTL, RBM27, RCN1, RELL1, RIF1, RPL10A, RPL8, RPS12, RPS27A, RPS27L, SAR1A, SCD, SCD5, SCRN3, SDF2L1, SEC22B, SEC61A1, SIGLEC10, SLC25A3, SLC27A4, SLC3A2, SLC7A5, SMC3, SMTN, SORL1, SPTLC1, SSBP1, SSR4, STK36, STX18, SV2A, TAF3, TEX11, THBS1, TMEM200C, TMEM33, TRAP1, TSR1, TUBA4A, TUBA8, TUBB2B, UBA52, UBR4, URB2, VKORC1, WASHC5, YIF1B, ZNF609
